Paper: PMC12635601
Source: Rummagene, which extracts columns of genes from supplementary tables. Genes are given as human symbols even where the study used another organism, and not in the table's order.

Column: mmr-33-01-13749.nxml-Table_I-Target
Genes (5): CLDN1 CTSB GAPDH IL6 TJP1
